Gene lists read by software from the paper's tables and supplementary files (Rummagene). Names were converted to human gene symbols, whatever the organism studied; row order is not kept.

Genes (8): CD74 MT-CO1 EEF1A1 B2M GAPDH PSAP ACTB HMBS
Column: 41598_2023_Article_35873.nxml--Gene_symbol
Caption: of macrophage subsets isolated by the fluorescence-activated cell sorting method. Primers were designed using Primer**3**  Information on the selected reference genesACTBB2MGAPDHHMBSCOX1SLA-DQAEEF1A1CD74PSAP

Paper: PMC10232543
